Paper: PMC9290240
Gene lists read by software from the paper's tables and supplementary files (Rummagene). Names were converted to human gene symbols, whatever the organism studied; row order is not kept.

Column: 13287_2022_Article_3016.nxml--Name
Caption: using TB Green (TaKaRa Biotechnology, Japan). The primer sequences used are given in Table **1**  Primer sequencesHK1PKMLDH1G6PDTKTTHLDO1CSIDH1OGDHHO-1NQO-1GSH-pxCATGCLCGAPDHND1ACTB
Genes (13): ACTB, CAT, CS, G6PD, GAPDH, GCLC, HK1, HMOX1, IDH1, MT-ND1, OGDH, PKM, TKT
